Paper: PMC11986243
Gene lists read by software from the paper's tables and supplementary files (Rummagene). Names were converted to human gene symbols, whatever the organism studied; row order is not kept.

Column: main.nxml-Table_2-Coregulator
Genes (47): BRD8, CHD9, CNOT1, DDX5, DHX30, EP300, GNAQ, ILK, ITGB3BP, KAT2B, KAT5, KIF11, LCOR, MED1, MEN1, MGMT, NCOA1, NCOA2, NCOA3, NCOA4, NCOA6, NCOR1, NCOR2, NELFB, NFKBIB, NR0B1, NR0B2, NRBF2, NRIP1, NSD1, PAK6, PELP1, PIAS2, PNRC1, PNRC2, PPRC1, PRAME, PRDM2, PROX1, RAD9A, RBL2, SLC30A9, TRIM24, TRIP4, TXNRD1, UBE3A, WIPI1
